Source: Rummagene, which extracts columns of genes from supplementary tables. Genes are given as human symbols even where the study used another organism, and not in the table's order.

Genes (12): TFRC, CD38, CCR6, IL7R, CD19, CD4, ICOS, CXCR5, CD14, BCL6, CD27, CXCR3
Column: JEM_20190301.nxml--Marker
Caption: all cells were blocked using human IgG, followed by staining with panels outlined in **Table 1**  Antibodies used for flow cytometryViability dyeCD14CD16CD3CD19CD20CD71IgDCD27CD38ICOSCD45RACXCR5CD4PD1CD127BCL6CXCR3CCR6

Paper: PMC6683991
